Gene lists read by software from the paper's tables and supplementary files (Rummagene). Names were converted to human gene symbols, whatever the organism studied; row order is not kept.

Genes (458): CDH17, CNN1, SLC17A3, NRXN1, SOX4, CFTR, HNF4G, HMGA1, SLC7A13, FAM107B, STX11, WASHC4, ARFGEF3, DOCK4, FOLR1, FAM20C, ISG15, LCN2, SLC44A3, DNMT3B, CLDN1, ADGRG6, KLRC1, AR, PPP1R9A, ABCB1, CDH12, GHR, RELB, ENAM, ZMAT1, ELF3, NPFFR2, STX3, A1CF, AMOT, HMGA2, BICC1, PHLDB2, FXYD2, NME9, SLC7A11, GAL, DES, NRG3, CYP2F1, CAMK2B, HBB, RTN1, FLT1, EVA1C, UGT2A3, OPTN, ABCA3, NPTX1, UGT2B11, RIGI, TLE6, PARM1, DSEL, NTNG2, HID1, APH1B, PLA2G4C, PSAT1, ACTG2, GSTA1, MTTP, PLPPR4, DGKK, KIF12, DRC1, CDYL2, GLDC, ZBTB20, OR2W3, MUC5AC, IGSF1, USH1C, NFKB2, GUCY2D, PPP1R14C, KIF13B, CALB1, MITF, PACS1, HNF1B, RNF157, SP110, TMEM190, SERPINF1, SDK2, FGD4, ETS1, LRAT, MEIS1, CNR1, PCDH20, SP100, INSIG1, OASL, NR5A2, YPEL3, SERTAD4, HSPA1B, DHRS2, PCBD1, ZBED3, SNTN, IL6R, PHEX, RAB3B, CHL1, MSX2, GRIA2, FRRS1, ILDR2, SPMIP6, PTCH1, TSPAN1, C16orf46, BCAT1, SYTL2, IFI6, ASB9, CXCL10, SELENOP, SULF1, GAL3ST1, SCD, SERPINB3, RPS17, APOH, ACCS, PGC, ZNF827, HAND1, DDX60, IFIT1, KHDRBS3, FBN2, AFP, BPIFA1, PLEKHB1, IFI44L, ARHGAP6, IFI27, HELZ2, SMOC1, GFAP, STK32A, GJB1, TTYH1, PLA1A, TTC39A, LGALS3, BST2, BCL2, PLXNB1, SCGB3A1, CYP4B1, HERC5, ASTN1, GJB2, SH2D3C, IFI44, OAS2, IFIH1, ESYT3, LRRC7, DPP4, UNC5C, FZD4, CCND1, DGKA, OAS3, SLC1A3, PCDH7, LRRC69, PTPN3, MAP7, FXYD3, SLC7A5, COL12A1, MTSS1, PMAIP1, PATJ, CYS1, SNAI2, CA11, SCN3A, DKK1, TGFA, ADGRG7, MRO, HLA-A, CLGN, CALCR, ANXA3, ALDH1A1, TINAG, ZCCHC12, NRP1, HOXD13, TIMP3, MR1, CHST9, FSCN1, NRXN3, TTLL6, ASNS, DDC, LRRK2, CA12, LRP2, GLYATL1, ACHE, PLAT, CAV1, SIX1, MME, MSMB, OSTN, ADGRG1, VAV3, HNF4A, COL14A1, EGFR, KCNJ16, NTN4, SIX2, PTPRK, RPRD2, CAV2, IL32, MORN5, KIAA1217, GSTA2, LRATD2, OSTM1, CD74, LRRC31, GPR162, ACE2, TNIP3, HOXB9, PAQR8, TRPM3, LRATD1, KLHL24, SYNE1, FAM47E, GBP1, COL4A4, CCDC198, ARHGAP23, NMUR2, KIF1A, DUSP9, TAP1, OAS1, SAMD4A, SULF2, HPGD, CRABP2, RASSF2, SAMD9, AGA, PTGER3, FRK, KCNQ2, GC, IPCEF1, MS4A8, TKTL1, ATP1B1, VEPH1, SYTL3, GCNT3, NPY1R, TNFAIP6, PLTP, AGR3, CLDN4, CTNND2, SLC5A12, KCNV1, IGFBPL1, PPP2R2B, BRS3, NR1H4, GLIS3, CIMIP1, TLL1, SPTLC3, HLA-DRB5, VWA5B2, ASB11, FGB, ALDH3A1, PSME1, SPATS2L, MBNL3, SLPI, MFSD6, EIF4EBP1, UBXN6, CARD6, TNFSF15, WFDC2, UNC5B, SELENBP1, PLEKHA7, FZD6, LMBRD2, BIRC3, BMP4, OR56B1, PBXIP1, CABLES1, SLCO4C1, TRANK1, CASP4, CA8, S100P, PLEKHO1, RFTN1, FRMD3, PRRG4, CBX2, DRC7, IL15, IFIT3, KLF5, ZNF503, SYCE3, SORT1, COTL1, NRCAM, HOATZ, NFKBIA, NEB, SLCO2A1, SLC30A8, AGR2, EDNRB, CDH8, UGT2B7, DLG2, FCGRT, SPP1, HLA-C, CAMKK1, PAX2, LAMA3, KLB, VSTM2A, UGT1A1, MAPK10, SEMA3A, KCNJ12, LDB2, A2M, FBLN5, COL28A1, DOK5, CPEB1, SYTL4, GNG11, B2M, CACNA1H, MAMLD1, TFF3, DGKG, CACNA2D1, SHISA2, EDIL3, CLTRN, COL3A1, KRT19, ISG20, PAK3, SYBU, LIN7A, CRYAB, KYNU, CCL5, TXNIP, MYC, ARSL, PPAT, ENTREP1, GAS2L3, IL1RAP, PIGR, FJX1, FBXO15, SNAP91, CMPK2, EPS8, CES1, ERAP2, MAP1A, UBE2L6, SACS, BMP7, CCN1, ADAMTS9, MYRIP, VNN2, VCAM1, MAOB, PCDH17, BOC, KCNJ3, ANXA13, SCGB1A1, ADCY6, AMBN, ITM2C, PDGFD, LUZP2, IFIT2, MATK, SLC16A7, EMILIN2, SLC44A4, SMAD6, MRC2, IQGAP3, PRSS35, NCKAP5, PRDX1, PATL2, PPP1R15A, IGDCC3, RBPMS, SC5D, TAFA2, FMO1, AMOTL2, GJA1, FRMD4B, HK2, BMP2, HLA-B, RSAD2, BTBD9, NOXA1, CLU, PLEKHA6, AQP3, S100A6, PGF, HMOX1, NR2F1, IGFBP5, LGALS1
Column: JCMM-24-14539-s002.xlsx-DEGs-gene
Caption: we found that Cyclin D1 (CCND1) down‐regulated significantly after HNF1B overexpression (Figure 2A, Table **S1**)  Table S1  Click here for additional data file

Paper: PMC7754016
